Paper: PMC8130473
Gene lists read by software from the paper's tables and supplementary files (Rummagene). Names were converted to human gene symbols, whatever the organism studied; row order is not kept.

Column: AMS-17-3-105908.nxml--Group_of_patients
Caption: confirm the independent effects of KIR2DS5 (p = 0.021) and KIR2DL2 (p = 0.009) (**Table IV**)  Logistic regression multivariable analysis for KIR in healthy controls and alcoholic cirrhotic patientsAgeKIR2DL1KIR2DL2/S2KIR2DL3KIR2DL5KIR2DS1KIR2DS3KIR2DS4KIR2DS5KIR3DL1/S1
Genes (7): KIR2DS4, KIR3DL1, KIR2DS1, KIR2DL1, KIR2DS3, KIR2DS5, KIR2DL3
